Paper: PMC11818514
Gene lists read by software from the paper's tables and supplementary files (Rummagene). Names were converted to human gene symbols, whatever the organism studied; row order is not kept.

Column: ijms-26-01284.nxml-Table_1-Gene
Genes (6): ACTA2, CCN2, FN1, COL1A1, COL1A2, FAP
